Source: Rummagene, which extracts columns of genes from supplementary tables. Genes are given as human symbols even where the study used another organism, and not in the table's order.

Genes (12): ACP5 AGER C1QB C1QC C1R C1S C3 CYBB DNASE1 DNASE1L3 FAS STING1
Column: 41467_2024_48267_MOESM1_ESM.pdf-1-2_4; 41467_2024_48267_MOESM1_ESM.pdf-1-Unnamed_4

Genes (48): ANP32E ATP1B1 B2M BMP2 CCL15 CCL20 CCL23 CDH1 CEACAM1 CLDN4 COL6A2 CTSE CXCL14 DNASE1L3 ECE1 EPHA2 FABP1 FERMT1 FTH1 GALNT2 H3C10 IL1B IL22RA2 ITGA3 ITGAX ITM2C KLF4 KRT18 KRT8 LAD1 MEF2B MMP14 MUC13 MXD1 NR4A1 PHGR1 PHLDA1 PIGR PLAT PLSCR1 RNASET2 SLC9A3 SOD3 SPINT1 SPINT2 TCF7L2 TRIM31 TSPAN8
Column: 41467_2024_48267_MOESM1_ESM.pdf-8-gene

Genes (59): ANPEP ARRDC4 BHLHE40 BRI3 C1R CDH17 CLU CSF1R CST3 CYP3A5 EIF4E3 EPCAM ETS2 F3 FOS FXYD3 FXYD5 GNA11 GPRC5A GPX2 GPX4 H1-4 H1-5 H2AC7 H3C4 H4C3 H4C4 HLA-DQB2 IFI27 IGFBP3 KLHL6 LAMC2 LAMP3 LGALS4 LITAF LMNA LYZ MGAT1 MICAL2 MMP9 MYH14 MYO15B NCOA7 NFKBIA PDZK1IP1 PLAUR PLEC PLS1 RALB S100A6 SEMA4C SLC26A3 TBC1D9 TCIM TGFBI TIMP1 TMEM59 TNFRSF11A TYROBP
Column: 41467_2024_48267_MOESM1_ESM.pdf-9-KRT20

Genes (48): AGAP1 AQP8 BANK1 C1QA C1QC C1orf116 C3 CD177 CDC42EP1 CEACAM7 CLCA4 CLDN3 CLDN7 COL3A1 CORO1A DDR1 DHCR7 DLL1 DSC2 ENPP2 FOSB GCNT3 H2BC5 H3C8 H4C1 H4C2 H4C6 H4C8 HKDC1 HNF4A ICAM1 ID1 IGFBP7 LCN2 LGALS2 LSR MALL POU2AF1 RAB5A RCAN1 RNF130 SERF2 SKIL SNRPD1 TNFRSF21 TSPAN1 XDH ZFP36
Column: 41467_2024_48267_MOESM1_ESM.pdf-10-CD44

Genes (10): ANP32E ARGLU1 BANF1 CNBP FCGRT G3BP2 GABARAP GOLPH3 SMCHD1 SNRNP70
Column: 41467_2024_48267_MOESM1_ESM.pdf-11-gene

Genes (59): ANP32E ARLN ARPC2 ATP5IF1 BIK BPNT1 CCDC88A CCDC91 CD79A CDC6 CDCA7 CENPM CHCHD2 CIITA COPS9 EEF1D EEF2 FAM241A FUS GTF3C6 H1-4 H1-5 H2AC7 H2BC15 H3C4 H3C8 H4C1 H4C2 H4C4 H4C6 H4C8 HAUS8 HMGA1 HNRNPA3 HNRNPDL HSPA5 IKBKE LUC7L3 MEF2B MOB3B MRFAP1L1 NDUFA7 ODC1 PABPC1 PFAS PFN1 PNISR POU2AF1 PRC1 PTGDS RBM42 SAPCD2 SERF2 SERPINA9 SLBP SNRPD1 SPC24 TMEM230 WEE1
Column: 41467_2024_48267_MOESM1_ESM.pdf-12-PRRC2C

Genes (62): ARHGEF9 ARPC3 ASF1B AURKB BANF1 BCAS4 BRCA1 CDC20 CDC25B CDCA4 CENPF CENPL COX7B CPSF3 CPSF4 DDB2 DMAC2L DONSON DTX1 EHMT2 ENO1 ERH FDX1 GZF1 H2AC21 H2AX H2BC11 H2BC17 H3C11 H4C3 HDGF HDIP1 IMP4 KLHL6 MCM6 MELK METAP2 MXD3 NCAPD2 NCAPH NSD2 OAZ1 OGG1 PATZ1 PGAM1 PLK1 POLDIP2 PPM1G PPP6C PRKRA PSMD10 RAE1 SEL1L3 SGPP1 SMC4 SMCO4 SRSF3 STMN1 TCL1A TMED8 TPX2 UCHL1
Column: 41467_2024_48267_MOESM1_ESM.pdf-13-NUSAP1

Genes (60): ACTR3 ACY3 ANAPC11 ASB13 ATP5F1B C1orf52 CDK4 CENPN CENPP CHEK1 CLU COMMD4 COX17 CPNE5 CUX1 DCK DEK DNAJC9 FCGR2B GPHRB GRHPR H2AC13 H2AC4 H2AC8 H2BC3 H4C9 JPT1 KLHL5 LSM10 MARCKSL1 MTA3 NCEH1 NDUFA2 NDUFS7 NEIL1 NIBAN1 OSBPL9 PAN2 PLEKHJ1 POLQ POLR2L PPP1CC PPP2R3B PRKCD PSMB1 PSRC1 RASGRP3 SACK1D SMARCD2 SMC1A SNRNP25 STOML2 SYAP1 SYPL1 TACC3 TAF12 THAP4 TRAPPC1 UBE2C USP22
Column: 41467_2024_48267_MOESM1_ESM.pdf-14-RFTN1

Genes (62): AFF2 ARPC4 ATP5F1A BCL7C CCDC69 CCT3 COTL1 CR2 DDX1 DDX39A DNMT1 DNPEP EHMT1 EIF3A FCRLB GATD1 GID8 GON4L GSTP1 H2BC5 HK1 HNRNPD KIF11 KPNA2 LIG1 LMO2 LPP LY86 MCM2 MCM7 MDM2 MSH2 MYBL1 MYBL2 NANS NUCLEOLIN PDCD5 PDZD11 PMVK POLD1 POLR1H PRDX6 PRELID3B PRPS1 PTK2B PXMP2 RAD21 RBM38 RCC1 RFC1 ROMO1 S100Z S1PR2 SET SMPD4 SNAP47 SNRPB SPAG5 TRIM41 TUT7 UBE2E2 VDAC1
Column: 41467_2024_48267_MOESM1_ESM.pdf-15-CENPA

Genes (62): AFMID AHSA1 ARPC1B ATIC ATP5MF BLOC1S6 C11orf98 C1orf35 C21orf58 CAP1 CBX5 CCNB2 CLN6 CORO1A COX8A DBI DNAJC7 EIF2D EIF4E2 GMPS GPS1 GTSE1 HDAC1 HLA-DOA HNRNPUL1 ILF2 INCENP KCTD20 KRT10 LIMD2 LMNB2 LPCAT1 LUC7L2 MRTO4 NAA20 NAA38 NDUFB10 NOM1 NONO PDS5A PHF19 PIK3CG PLEKHA2 RAB30 RNF34 RPA1 SAE1 SEM1 SIVA1 SNX3 SOD1 SPI1 SREBF2 SWAP70 TIMM10 TIMM8B TMEM60 TUBA4A TXN2 TXNDC15 TXNDC17 USP6NL
Column: 41467_2024_48267_MOESM1_ESM.pdf-16-CDT1

Genes (62): AMFR ANKRD13A ANP32A ARGLU1 ATAD1 ATXN10 BCL7A BET1 BLMH CARS2 CCDC167 CCNA2 CD82 CDK10 CDV3 CHCHD1 CKAP5 DCAF16 DDX56 DHFR DOCK2 EIF4H ELAVL1 EXOSC7 FIBP H3C10 IKBKE IMPDH2 KHDRBS1 LASP1 LSM5 LSM8 MAP3K7CL MAP4K4 MCM3 MCRIP1 MIF MTHFD1 NDUFB6 NSA2 NUBP2 PARK7 PCLAF PHGDH PPP6R1 PSMA7 RAD23A RBM3 RBM8A RRP1 SCAF4 SLC25A3 SMC2 SYVN1 TMEM258 TRAP1 TTC9C TXN VPREB3 YWHAQ YY1 ZNF318
Column: 41467_2024_48267_MOESM1_ESM.pdf-17-SDE2

Genes (61): ACADM ACO2 AP2S1 ARLN ATP5PB BRI3BP BRWD1 BUB3 C12orf75 CALM3 CDC123 COX6C CUEDC2 CWC15 DAZAP1 DDX21 DDX54 DENR EPN1 FCHO1 GLRX5 GTF2I GTF3C6 HADHA HELLS HNRNPU HSBP1 MBD2 MEPCE MKI67 MOB1A MRFAP1L1 NDUFB7 NDUFC1 NUTF2 PAG1 PNOC POLA2 POLD2 POLR2G PPP1CA PSMC3 PSMC5 RBM14 RCC2 RGS13 RPRD1B RRAS2 RUBCNL SF3B5 SNRPC SPIB SRSF2 SRSF7 SUZ12 TOP2B TRA2B TXNL4A UBE2R2 UHRF1 ZWINT
Column: 41467_2024_48267_MOESM1_ESM.pdf-18-UBA2

Genes (60): ANP32B BCL6 CCDC88A CCNI CD22 CD79B CD81 CENPE CLU CR2 CRIP1 CTSH DAZAP1 E2F5 EIF2S3 ELL3 GALNT14 H1-5 H2AC11 H2AC13 H2AC21 H2AC8 H2BC13 H2BC14 H2BC17 H2BC9 H3C11 H3C8 H4C3 H4C5 H4C9 HMGB1 HSPE1 KLHL6 LAP3 LTF MARCKSL1 MAST2 MCM5 MEF2B MIF MYBL2 MYO1E NONO OAZ1 PCLAF POLD4 RAP1A RBM17 RFTN1 RUVBL2 SNCG SRGN SWAP70 SYNE2 SYVN1 TCL1A TPX2 UCP2 XRCC6
Column: 41467_2024_48267_MOESM1_ESM.pdf-19-HIST1H3H

Genes (61): ACTR3 AP2M1 ARHGAP11A ATP5MG C12orf75 C4orf46 CD27 CDCA7 CPNE5 CSK CSTA CYRIB DCK DNMT1 FCRL2 FTL H1-4 H2AC7 H2BC3 H2BC5 H3C4 H4C8 HMCES HNRNPC HSP90AB1 IRF8 ISG20 KHSRP LMO2 LPP MAP4K4 MCM2 MCM3 MKNK2 MYBL1 NANS NDC80 NUCKS1 NUGGC PAG1 PAQR4 PEPD PLCG2 PLEKHF2 PTEN RAPGEF5 SCARA3 SEL1L3 SERPINA9 SIT1 STAP1 SYK TFDP1 THOC7 TMED8 TMEM243 TOP2A TP53 UBB VCAM1 VGLL4
Column: 41467_2024_48267_MOESM1_ESM.pdf-20-DBI

Genes (62): AFF2 APOC1 ARHGDIB ARPC4 ATP2A3 BPTF CAMK1 CCDC69 CCT5 CCT7 CD40 CDC27 COX7C CR1 CYTIP DCAF12 DESI2 DTX1 FAM107B FAM3C FGD6 GCHFR GDI2 GNG2 H2AZ2 H3C1 H4C2 HNRNPAB HSPA8 IKZF3 IQCB1 LRRK1 LSM2 MAZ MCM4 METAP2 MZB1 NCOA3 NIN NME1 ODC1 PAPSS1 PBK PHB2 POU2AF1 PSMA2 PSMC3 RASGRP3 RNF144B RNPS1 SAP18 SERPINA3 SF3B6 SMAP2 SPTAN1 STK17B STX11 SUSD3 TADA3 TKT UBE2J1 YEATS2
Column: 41467_2024_48267_MOESM1_ESM.pdf-21-MOB3A

Genes (61): ACTB ACY3 ALYREF ATOX1 ATP5MC3 BCAS4 C19orf53 CDT1 CDV3 CLDN16 CORO1A CSE1L CUL3 DEK EIF3H ELAVL1 ENTPD4 FAM76B FKBP1A GLUL GPNMB H2AC4 HNRNPA3 HSP90AA1 LCOR LNPEP LYN MBD2 MKI67 MTPN MYH9 MZT1 NAA38 NCAPD2 NCOR2 NUSAP1 OGG1 PABPC1L PAX5 PCNA PPP1CA PSMA5 PXK RAB8B RABGAP1L RAC2 RALY RBBP7 RHOH SERBP1 SF3B1 SF3B5 SGSM3 SUMO1 TK1 TOP1 TROAP UGGT1 USP7 VAMP1 YWHAE
Column: 41467_2024_48267_MOESM1_ESM.pdf-22-SMIM27

Genes (62): ADA ARPC1B ATF5 ATP5MF AURKB AZIN1 CCL18 CCNB2 CCND3 CTSB DDB1 DDT DEF8 DUT EEF1G EHD1 EIF4G2 FANCA FASTKD4 GNAI2 GOT2 GPR52 HMGN3 HNRNPR KHDRBS1 LAMTOR1 LCP1 LMNB1 MCM7 MOB1A NCF4 NDUFB10 NEIL1 NFATC1 NFYC NUTF2 OXA1L POLA2 PPM1A PSMB8 PTK2 RAB13 RALA RHOA RRAS2 SCARB1 SEMA4A SEPTIN9 SERP1 SFPQ SIAH2 SMG7 SNAP23 SNRNP40 SOCS1 SPARC TBL1XR1 TERF2 TFIP11 TRABD UBA1 UBA2
Column: 41467_2024_48267_MOESM1_ESM.pdf-23-PPP6R1

Genes (62): ABI1 ACADM AIP BABAM1 BACH2 CALR CAPG CCNC CD82 CLIC4 CPSF6 CXCR5 DCUN1D1 EDEM1 EPS15 EZR FCRL3 FCRLA GADD45GIP1 HDAC1 HNRNPF HPCAL1 KPNA2 LSM7 LSM8 MAPKAPK2 MATN2 MCRS1 MMADHC NHP2 NSMF OGT PCBP2 PGLS PIK3CG POLDIP3 PPP1R15B PRDX6 PRKACA PSME2 RBM38 RBX1 RFX5 RNF4 RNH1 SNRPG STRAP TACC1 TAP2 TCP1 TIMM13 TRA2B TRAPPC5 UBE2E1 UBL5 UBQLN1 USF2 VASP WDR1 WDR76 ZFP91 ZNF655
Column: 41467_2024_48267_MOESM1_ESM.pdf-24-MCM6

Genes (55): AEBP1 B2M C11orf96 C1R C7 CALD1 CCL19 CCL21 CCR7 CD226 CD3D CD69 CD96 CDC42EP4 COL14A1 COL1A1 COL3A1 CRIM1 CXCL12 DCN DDX17 DGKA DUSP1 EGR1 FLNA GIMAP4 GIMAP6 GREM1 H2BC11 HINT1 HLA-E IGFBP4 IL32 IL7R ILF3 ITK LAMP3 LUM MYL9 NLRP1 PGGHG PPDPF PRRC2A RRP7A SAMD9L SCAF11 SPOCK2 STX7 SUZ12 TAGLN THBS1 TMEM176B TMEM185A TRIM22 TXNIP
Column: 41467_2024_48267_MOESM1_ESM.pdf-25-FN1

Genes (57): ACTA2 ARHGEF1 C3 CBX6 CCN1 CD247 CD28 CD3E CD44 CHD2 CMTM3 CNOT12 COL1A2 CTC1 CTR9 CXCR4 CYTH4 DDIT4 DDX5 DEPP1 DES FOS FOSB FOXP1 FSTL1 FXYD6 FYB1 GIMAP5 GPATCH2L ITM2B LAMA4 LTA4H MED13L MPEG1 NELL2 NOP53 OAS2 PCOLCE PLCB2 PTGDS RAB37 S100A4 SH3TC1 SKAP1 SPPL2B STOM STX2 TBC1D9 TBCK TCF7 TNXB TSC22D3 VAMP5 VWF ZFP36 ZFP36L2 ZNF609
Column: 41467_2024_48267_MOESM1_ESM.pdf-26-IL6R

Genes (56): AHNAK AQP8 ARHGAP22 ATP1B1 ATXN7 CCDC50 CCL15 CCL23 CCL5 CHSY1 CLDN4 CLDN7 COL4A1 COL6A1 CST3 EPCAM FABP1 FKBP8 FLT3LG GOLM1 H1-10 HABP4 HLA-A IFITM2 ITM2C JCHAIN KRT8 LAD1 LGALS4 LYPD8 MARCHF6 MSL1 MUC13 MYLK NBL1 NDRG2 NDUFA3 NR4A3 PBXIP1 PFDN5 PHGR1 PLEKHO1 REXO1 RNF145 RNF149 S100A6 SOD2 SRSF5 TAMALIN TGOLN2 TOMM7 TRIM11 TSPAN1 WDR6 YIPF3 ZYX
Column: 41467_2024_48267_MOESM1_ESM.pdf-27-CAVIN1

Genes (60): AGPAT2 ALDOB ANPEP APP BHLHE41 BMPR2 C1R CCL20 CDH1 CDH17 CEACAM1 CLCA4 CLDN3 COL6A2 CST3 CXCL14 DDR1 DMTN DNASE1L3 ELF3 EPB41L4B FERMT1 FXYD3 GNA11 GPRC5A GRN GUCA2A HLA-DQB2 HNF4A IL1B KLF4 KRT18 KRT20 LMNA LYZ MALL MYH14 NHSL3 PDZK1IP1 PIGR PLS1 PPARG PTK6 PTPRF S100A14 SELENBP1 SLC26A3 SLC39A4 SLC8A1 SLC9A3 SOD3 SPINT1 TCF7L2 TMEM59 TRIM31 TSPAN8 TYMP TYROBP XBP1 ZG16
Column: 41467_2024_48267_MOESM1_ESM.pdf-28-EPS8L3

Genes (58): AGAP1 ANTXR1 AQP1 ASAP2 ATP8B1 C19orf33 CD63 CDC42EP5 CDHR5 CDX2 CEACAM5 CSF1R CYP3A5 DENND2B EGLN3 F3 FTH1 GALNT2 GPX2 GRINA HMGCS2 HOXB6 IER5 IFI27 IL22RA2 LAMC2 LGALS3 LGALS3BP LGR4 LRP10 MICAL2 MUC12 MUC4 NCOA7 NOL4L NR3C2 OAF OS9 PPP1R14C PRAP1 PRSS23 RALB RALGDS RGS1 RNF207 S100A11 SDC1 SDC4 SDCBP2 SLC39A5 SMPDL3A SPINT2 SQSTM1 TIMP1 TMEM273 TRIM2 UTS2B VSIR
Column: 41467_2024_48267_MOESM1_ESM.pdf-29-ITGAX

Genes (60): A2M ABCC3 AGRN ARRDC4 BCL3 BHLHE40 BRI3 C1QC CA4 CBLC CCDC47 CCR1 CD68 CLTB CMBL COL3A1 CTSD CTSS DSC2 FHL2 FLNB GPX4 GSN HLA-A ID1 IGFBP7 ISCU ITGA3 ITM2B LLGL2 LRATD1 MYO15B OBSCN OLFM1 ORAI3 P2RX4 P4HB PDCD4 PHLDA1 PLAUR PLEC PLOD2 POR PPP2CB RAB25 RNASET2 RNF130 S100A10 S100A16 SATB2 SBNO2 SELENOP SGK1 SH3BP2 SLC26A2 SLC44A4 TCIM TMEM54 TPM1 VAT1L
Column: 41467_2024_48267_MOESM1_ESM.pdf-30-TMBIM1

Genes (59): ACSL5 ACTN4 AFDN AIF1 ANXA2 B2M C1QB C3 CCDC50 CCN2 CD44 CISD3 CLPTM1 COL6A3 CTSC ETHE1 FOSB GMDS GNPTG HKDC1 HLA-DPB1 HLA-F HSPB1 IER3 INF2 ITGAV KDM2A LTBP3 MGAT4B MMP14 MMP9 MPEG1 MYO7B NDRG2 NICOL1 NR4A1 NUMB PARP15 PEX26 PIK3IP1 PITX2 PLEKHG6 PLSCR1 PLXNB2 PPP1R1B PTGS1 PTMS PTPRE SIGLEC10 SOCS3 SQOR SREBF1 ST6GALNAC6 STOM TGFBI TNFRSF1A TNFRSF21 TRPM4 ZFP36L2
Column: 41467_2024_48267_MOESM1_ESM.pdf-31-FCGRT

Genes (62): ADGRE5 ADI1 AFAP1 AKAP1 ANKRD10 APLP2 ARMC8 ASAH1 BSG CALCOCO2 CAPN2 CCN1 CD55 CLCN3 CLCN7 COL6A1 COXFA4L3 CREB3L1 CSF2RB CTSA CYC1 DHRS9 ECE1 EFHD2 EIF1 ERN1 FOS GANAB GAPT GATAD2B GDE1 HBEGF HERPUD1 HMGN4 IFNGR2 IGFBP3 JUN KIF1C LITAF MAP7D1 MAPK13 MFGE8 MYADM NFE2L1 OCIAD1 PKIG PLA2G2D PLPP1 RAB5A RXRA SEC11A SERPINF1 SLC5A1 ST14 STAT3 STING1 SYNGR2 THEMIS2 TM9SF3 TSPAN13 TXNDC12 TXNDC5
Column: 41467_2024_48267_MOESM1_ESM.pdf-32-ICAM2

Genes (10): CRELD2 ERRFI1 IL16 LAMP1 MAN2B2 MIB2 RNF11 SCRIB SOD2 WDR45B
Column: 41467_2024_48267_MOESM1_ESM.pdf-33-RHOF

Genes (18): BCL6 BCL7A C1QA C1R C3 CCL20 CCL21 CCL23 CD3E CD4 CD69 CDH1 DNASE1L3 IL7R ITGAX MS4A1 SERPINA9 TCL1A
Column: 41467_2024_48267_MOESM7_ESM.xlsx-Figure_3H-gene

Genes (13): ACP5 AGER C1QA C1QB C1QC C1R C1S C3 CYBB DNASE1 DNASE1L3 FAS STING1
Column: 41467_2024_48267_MOESM7_ESM.xlsx-Figure_3I-Correlation_R

Paper: PMC11094119
